Paper: PMC4652166
Source: Rummagene, which extracts columns of genes from supplementary tables. Genes are given as human symbols even where the study used another organism, and not in the table's order.

Column: srep16795-s4.xls-Overview-Unnamed_8
Caption: Supplementary File 2
Genes (8): ACE ADRB3 ARG2 BIRC2 CCL2 CD226 CRY1 CXCR4

Column: srep16795-s4.xls-Overview-Unnamed_9
Caption: Supplementary File 2
Genes (8): ADRB3 BIRC2 CAV2 CCL2 CRY1 CTLA4 CXCL11 HGF

Column: srep16795-s4.xls-Overview-Unnamed_10
Caption: Supplementary File 2
Genes (9): AVP BRCA2 CCL2 CCR8 CTLA4 CXCL11 GFI1B HERC6 ITGA1

Column: srep16795-s4.xls-Overview-Unnamed_11
Caption: Supplementary File 2
Genes (7): BIRC2 CCL2 CD163 CXCL6 GIMAP1-GIMAP5 IFIT3 MMP7

Column: srep16795-s4.xls-Overview-Unnamed_12
Caption: Supplementary File 2
Genes (8): CCL2 CD163 CXCL11 CXCR4 FFAR1 GFI1B HGF NOS2

Column: srep16795-s4.xls-Overview-Unnamed_13
Caption: Supplementary File 2
Genes (9): CCR8 CDX2 CXCL6 GIMAP1-GIMAP5 HGF HLA-G IFNA4 OASL TNF

Column: srep16795-s4.xls-Overview-Unnamed_14
Caption: Supplementary File 2
Genes (8): CD163 CXCL11 CXCR4 HGF IFNA4 INSIG1 RARB TNFRSF9

Column: srep16795-s4.xls-Overview-Unnamed_15
Caption: Supplementary File 2
Genes (7): CRY1 CXCL6 HLA-G IL13RA2 ITGA1 LY6D SAMHD1

Column: srep16795-s4.xls-Overview-Unnamed_16
Caption: Supplementary File 2
Genes (7): CTLA4 CXCR4 IFNA4 IL13RA2 IRF3 ITGAD MYOG

Column: srep16795-s4.xls-Overview-Unnamed_17
Caption: Supplementary File 2
Genes (7): CXCL11 GJA5 ITGA1 LYST MYOG NOS2 TAP1

Column: srep16795-s4.xls-Overview-Unnamed_18
Caption: Supplementary File 2
Genes (8): CXCL6 HERC6 ITGAD MICB NOS2 NUMBL RARB TNF

Column: srep16795-s4.xls-Overview-Unnamed_19
Caption: Supplementary File 2
Genes (6): CXCR4 HLA-E PDZK1 PLK2 TNF TRAFD1

Column: srep16795-s4.xls-Overview-Unnamed_20
Caption: Supplementary File 2
Genes (6): EXOSC7 HLA-G LYST PLK3 SERPINB2 SIGLEC1

Column: srep16795-s4.xls-Overview-Unnamed_21
Caption: Supplementary File 2
Genes (6): GP1BA HMGCS1 MICB SERPINB2 STX11 TAP1

Column: srep16795-s4.xls-Overview-Unnamed_22
Caption: Supplementary File 2
Genes (5): HAS1 IFI44L SH3RF1 TAP2 TNF

Column: srep16795-s4.xls-Overview-Unnamed_23
Caption: Supplementary File 2
Genes (6): HDC IFIH1 NODAL STK10 TNF TNFRSF9

Column: srep16795-s4.xls-IL10-Unnamed_1
Caption: Supplementary File 2
Genes (16): ARG2 CCL2 CCR8 CD163 CXCL11 CXCL6 CXCR4 HLA-G IL13RA2 MYOG NOS2 PDZK1 SERPINB2 TAP1 TAP2 TNF

Column: srep16795-s4.xls-PPARG-Unnamed_1
Caption: Supplementary File 2
Genes (12): ADRB3 CAV2 CCL2 CXCL6 FFAR1 HGF INSIG1 LY6D MYOG NOS2 RARB TNF

Column: srep16795-s4.xls-IFNG-Unnamed_1
Caption: Supplementary File 2
Genes (35): ARG2 BIRC2 BRCA2 CCL2 CD163 CDX2 CXCL11 CXCL6 CXCR4 GJA5 HERC6 HLA-E HLA-G HMGCS1 IFI44L IFIH1 IFIT3 IRF3 MYOG NOS2 OASL POLR2F PSMA4 PTPRB SAMHD1 SLC28A2 SMAD1 STX11 TAP1 TAP2 TNF TRAFD1 TTC28 UBE2L6 VEGFC

Column: srep16795-s4.xls-STAT1-Unnamed_1
Caption: Supplementary File 2
Genes (11): CCL2 CXCL11 HERC6 IFIT3 NOS2 OASL RARB SAMHD1 TAP1 TNF TRAFD1

Column: srep16795-s4.xls-NFkB-Unnamed_1
Caption: Supplementary File 2
Genes (20): BIRC2 CCL2 CXCL11 CXCL6 CXCR4 IFNA4 IL13RA2 IRF3 NOS2 NUMBL PLK2 PLK3 SERPINB2 SH3RF1 STK10 TAP1 TAP2 TNF TNFRSF9 VEGFC

Column: srep16795-s4.xls-TNF-Unnamed_1
Caption: Supplementary File 2
Genes (38): ACE ADRB3 AVP BIRC2 CCL2 CCR8 CD163 CRY1 CTLA4 CXCL11 CXCL6 CXCR4 EXOSC7 GP1BA HAS1 HDC HGF HLA-E IFIH1 IFIT3 IL13RA2 INSIG1 MMP7 MYOG NOS2 OASL PKMYT1 PLK2 PLK3 RNASE1 SERPINB2 SMAD1 TAP1 TNF TNFRSF9 TRAFD1 TRIM15 VEGFC

Column: srep16795-s4.xls-Migration_of_phagocytes-Unnamed_1
Caption: Supplementary File 2
Genes (12): C1GALT1 CCL2 CCR8 CXCL11 CXCL6 CXCR4 HGF ITGA1 MMP7 NOS2 TNF TNFRSF9

Column: srep16795-s4.xls-Leukocyte_Activation-Unnamed_1
Caption: Supplementary File 2
Genes (25): ACE BANK1 BCL11B CCL2 CD163 CD226 CRY1 CTLA4 CXCL6 GFI1B GIMAP1-GIMAP5 HGF HLA-G IFNA4 ITGA1 ITGAD LYST MICB NODAL NOS2 SIGLEC1 STX11 TNF TNFRSF9 ZBTB46

Column: srep16795-s4.xls-Mononuclear_leukocyte_activatio-Unnamed_1
Caption: Supplementary File 2
Genes (20): BANK1 BCL11B CCL2 CD163 CD226 CRY1 CTLA4 GFI1B GIMAP1-GIMAP5 HGF HLA-G IFNA4 ITGA1 ITGAD LYST MICB SIGLEC1 STX11 TNF TNFRSF9

Column: srep16795-s3.xls-Sheet1-Unnamed_2
Caption: Supplementary File 1
Genes (373): ABCB10 ACAD9 ACE ACP4 ACSM4 ACTR5 ADAD1 ADAMTS20 ADCY4 ADPRM ADRB3 AKAP13 AKNA ALPK3 ANKAR ANXA6 ARFRP1 ARG2 ARHGAP17 ARMC2 ASCL4 ASPHD2 ASXL1 ATP5MK AVP BANK1 BCL11B BCORL1 BHLHA9 BIRC2 BRCA2 BTF3L4 BUD13 C1GALT1 C1QL3 C3orf80 C6orf47 CAMK2A CAPN9 CARMIL1 CAV2 CCAR1 CCDC102A CCDC181 CCDC22 CCL2 CCNL2 CCR8 CD163 CD226 CDC42EP3 CDC7 CDH24 CDX2 CENPH CEP164 CEP295NL CFL2 CHD1 CHRNA10 CHRNB1 CLK1 CLMB CLUL1 CNMD COMTD1 CPNE7 CRLF3 CRY1 CSPG5 CSPP1 CTLA4 CWF19L2 CXCL11 CXCL6 CXCR4 CYGB CYREN DCDC2C DCK DGKZ DHX58 DKK2 DNAH11 DNAJB13 DONSON DORIP1 DTX2 DYSF EID2B ELF1 EMX2 ERI1 EVC2 EXOC3L1 EXOSC7 EXPH5 FARP2 FBXL12 FBXO45 FFAR1 FHL5 FLNB FMO2 FSIP2 FYRD1 FZD6 GATA1 GBX1 GCC1 GEMIN4 GFI1B GGACT GIMAP1-GIMAP5 GIMAP8 GJA5 GJB4 GOLGB1 GP1BA GPR65 GPRIN3 GTF2H4 GTPBP4 GUCA1B H2BC5 HAS1 HDC HEATR5A HEATR9 HELZ2 HERC6 HGF HLA-E HLA-G HMGB3 HMGCS1 HORMAD1 HOXB3 HPS3 HSPBAP1 HYDIN IFI44L IFIH1 IFIT3 IFNA4 IL13RA2 IMMP2L INSIG1 IRAG2 IRF3 ITGA1 ITGAD JHY JSRP1 KCNK7 KHDC4 KIF26A KIF26B KLHL34 KLK1 KLK10 KRT24 KRT76 KRTAP15-1 LBX1 LCN8 LETM2 LIG3 LRAT LRATD1 LRCH4 LRFN3 LRRC3 LSM10 LSM6 LY6D LYST LZIC MAFG MANEA MAPKBP1 MCM9 MCTP1 MESP1 MEX3B MICB MMP7 MOCS2 MORN2 MORN5 MRAP MRGPRX3 MRPL28 MS4A1 MTO1 MTRF1L MYOG MZT2A NAA20 NAA30 NADSYN1 NAT2 NDUFV2 NNAT NODAL NOS2 NOSIP NOXA1 NRM NTMT2 NUDCD1 NUMBL NUP35 OASL OC90 OR10P1 OR2B11 OR4C11 OR4S2 OR52N1 OR5K2 OR6C6 OSBPL5 OTULIN PARM1 PAXBP1 PCDHB2 PDCD11 PDE6D PDE7A PDZK1 PELO PES1 PEX11G PGLS PHF21B PHF8 PITPNM3 PKMYT1 PLCH1 PLCL2 PLEKHA2 PLK2 PLK3 PLPP4 PLPP7 PMS1 PNOC POLD3 POLR2F POU5F2 PPM1H PPP1R3D PRAM1 PRDX5 PRMT8 PROKR1 PRPS2 PSMA4 PTPN21 PTPRB PTPRM PUDP PYGO2 QRFP RAD54B RALGAPA2 RAMP1 RARB RBM10 RBM4B RBP7 REM2 RHOV RLN3 RNASE1 RNASE12 RNF121 RP9 RSPO2 RSRP1 RTL4 SACK1B SACK1E SAMHD1 SCIMP SERPINB2 SETSIP SH3RF1 SIGLEC1 SIGLEC15 SIN3A SKIC3 SLC25A40 SLC26A6 SLC28A2 SLC4A1AP SLC5A11 SLCO5A1 SLURP1 SMAD1 SNRNP70 SOWAHC SPATC1 SPTSSA SRL STBD1 STC2 STK10 STPG4 STX11 SYNE2 SYT15 TAP1 TAP2 TARM1 TAS2R4 TBX1 TCEANC2 TCTN1 TEAD2 TEKT4 TEP1 TEX22 THG1L TM9SF1 TMED6 TMEM204 TMPRSS7 TNF TNFRSF9 TRA2B TRAFD1 TREX2 TRIM10 TRIM15 TRIM40 TRIM41 TRIM5 TRIM58 TTC28 TTLL10 TTLL11 TTLL3 TXNDC2 UBA7 UBAP2 UBE2L6 UBXN10 URB1 URM1 VEGFC VWA2 WDPCP WTIP ZAR1 ZBED4 ZBTB46 ZBTB8A ZCCHC7 ZDHHC14 ZDHHC15 ZFHX2 ZFP92 ZGPAT ZNF143 ZNF205 ZNF282 ZNF511 ZNF569 ZNF879 ZP3 ZW10

Column: srep16795.nxml--Unnamed_0
Caption: cDNA from the RT reactions was diluted 5-fold in Nuclease Free Water (Promega). Primers (**Table 2**)  qPCR primers used in this studyGAPDHLy6cMMP7NOS2 (in vivo)CTLA4CXCL10ISG54ISG60LAG3FoxP3Beta ActinArg1NOS2 (in vitro)
Genes (7): CTLA4 CXCL10 GAPDH IFIT2 IFIT3 LAG3 MMP7
